Gene lists read by software from the paper's tables and supplementary files (Rummagene). Names were converted to human gene symbols, whatever the organism studied; row order is not kept.

Genes (16): CDC123, CDKAL1, CIMAP1A, FADS2, FN3K, G6PC2, IGF2BP2, INPP5E, KCNQ1, MTNR1B, SINHCAF, SLC2A2, SLC30A8, SMG5, TCF7L2, TMC6
Column: 41467_2020_16711_MOESM10_ESM.xlsx-Data_S8-Unnamed_4
Caption: that longstanding T2D is associated with a mildly increased risk of pancreatic cancer16. Recently, **8**  Supplementary Data 8

Genes (11): ABO, CLPTM1L, HNF1B, HNF4G, NOC2L, NR5A2, PDX1, SUGCT, TERT, TP63, ZNRF3
Column: 41467_2020_16711_MOESM12_ESM.xlsx-Data_S10-Unnamed_4
Caption: 5 of those 19 SNPs were statistically significant after Bonferroni correction (P < 0.0026, rs133030**10**)  Supplementary Data 10

Genes (49): ANK1, ARAP1, ATP8B2, AUTS2, BCL2, CASR, CDKAL1, CPA1, DGKB, DGKD, EPC2, ETS1, FAF1, FGFR4, FTO, GCKR, GLIS3, GLP1R, GP2, GPSM1, GRB14, HNF1B, HNF4A, IGF2BP2, KCNQ1, KSR2, LRMDA, NFATC2, NUS1, PAX4, PPARG, PSMD6, RAMP2, RASGRP1, RNF6, RREB1, SCTR, SINHCAF, SLC16A11, SLC1A2, SLC30A8, SPPL3, TCF7L2, UBE3C, USP48, WSCD2, ZMIZ1, ZNF257, ZZEF1
Column: 41467_2020_16711_MOESM8_ESM.xlsx-Data_S6-Unnamed_4
Caption: consistently shown that longstanding T2D is associated with a mildly increased risk of pancreatic cancer1**6**  Supplementary Data 6

Genes (310): A4GALT, ABCA10, ACHE, ADH6, ADORA1, ADRA1B, AGR3, AKR1C1, ALPG, ALPP, ANGPTL3, ANKRD1, ANXA13, ANXA8, ANXA8L1, APOBEC3A, APOBEC3C, APOH, AQP12A, AQP2, AQP5, AQP6, ARL4C, ARRDC4, ASB9, ASRGL1, ATP10B, AZGP1, B3GNT7, BEST1, BIRC3, BMPR1B, BTNL3, C14orf132, C6orf15, CA1, CA8, CA9, CACNA2D4, CACNG4, CALB2, CAPN5, CASP5, CAV1, CCDC9B, CCND2, CD109, CD22, CDA, CDHR5, CDRT4, CEACAM18, CEACAM7, CEMIP, CEP85L, CFAP65, CGNL1, CHAC1, CHST11, CHST4, CHST6, CLGN, CLMB, CNTNAP2, COL13A1, COL7A1, COLGALT2, CPAMD8, CPNE7, CRISPLD2, CTXN1, CXCL17, CYP26A1, DAB2, DACH1, DAPK2, DDIT3, DDIT4, DDN, DEPTOR, DHRS9, DIRAS1, DMBT1, DYNC1I1, ECM1, EGLN3, EMP2, EPHB6, F7, FABP1, FABP2, FAIM2, FAM131B, FERMT2, FGF18, FMOD, FOXJ1, FRY, GABRP, GBE1, GBP4, GDAP1L1, GINS2, GJC1, GLDC, GLDN, GLUL, GNA15, GPRIN3, GPX3, GSTA1, GSTA2, GUCY1A1, H1-0, HABP2, HAS2, HCN1, HDAC9, HEPH, HLA-DRB1, HLA-DRB5, HSPA6, HUNK, ICAM1, IGFBP3, IGFBP6, IGFL1, INHBB, INHBE, IRX3, ITLN1, KCP, KIAA0319, KIF3C, KLF12, KLF9, KLK10, KLK6, KLK7, KLK8, KRT17, KRT20, KRT23, L1CAM, LARP6, LCN2, LDLRAD3, LEMD1, LGALS7, LGALS7B, LGALS9, LGR6, LMTK1, LOXL4, LPCAT2, LRATD1, LRRC19, LRRC31, LRRTM4, LYPD2, LYPD6B, MARCHF4, MEP1A, MMP1, MMP7, MS4A8, MSI1, MSMB, MST1, MT1E, MT1F, MT1X, MT2A, MUC16, MUC5AC, MUC5B, MX2, MYEF2, MYH15, MYL9, MYO15B, NDRG1, NES, NKD1, NMU, NOS3, NR0B2, NR2F1, NRP2, NTSR1, NWD2, OAS2, ODAM, P2RX1, PECR, PEG10, PGC, PHLDB1, PKD1L2, PKHD1, PLAAT4, PLAU, PLEKHB1, PLEKHH2, PLEKHS1, PNCK, PODXL2, PPFIA4, PPP2R2C, PRDM16, PRSS1, PRSS23, PSCA, PSD3, PTGES, PTPRZ1, RAB38, RAB9B, RASAL1, RASGRF2, RASSF2, RASSF5, RBBP8NL, REG4, RGMA, RGS5, RIMBP3, RIMBP3B, RIMBP3C, RTN4RL1, SAA1, SAA2, SACK1A, SCEL, SERPINA5, SESN2, SFTPA2, SGK1, SH3PXD2B, SH3TC2, SHANK2, SI, SIGLEC12, SLC22A31, SLC24A5, SLC26A3, SLC26A9, SLC28A3, SLC29A4, SLC35G2, SLC39A5, SLC4A11, SLC6A19, SLC6A8, SMIM24, SMOC1, SNRPN, SNURF, SP5, SPIRE1, SPOCK1, SRPX, SRPX2, ST3GAL1, ST3GAL4, ST6GALNAC3, STC1, STEAP4, STING1, STRA6, SULF2, SULT1E1, SYT13, TCN1, TEX19, TGFBI, THBD, THSD4, TIAM1, TIMP2, TLE6, TM4SF20, TMPRSS5, TNS1, TNS4, TOX2, TP53INP1, TRIB3, TRIM29, TRIM6, TTR, TUBB3, UBASH3B, UBD, UGT2A3, ULBP1, UNC13A, UNC13C, UNC5A, UNC5C, UPK2, USH1G, VWA2, WNT7A, XDH, XKRX, ZBED2, ZG16B, ZNF471, ZPBP2
Column: 41467_2020_16711_MOESM5_ESM.xlsx-Data_S3-Supplementary_Data_3_Significantly_differentially_expressed_genes_E-FDR_0_10_in_the_GP2_V282M_cells_compared_to_the_GP2_WT_cells
Caption: We explored the functional impact of the identified coding variant rs7819**3**  Supplementary Data 3

Paper: PMC7314803
